Gene lists read by software from the paper's tables and supplementary files (Rummagene). Names were converted to human gene symbols, whatever the organism studied; row order is not kept.

Genes (8): CD70 CHRDL1 CMKLR2 CPS1 GCSAML IKZF3 KLRC2 P2RX1
Column: mic-12-182-s01.pdf-0-Unnamed_0

Paper: PMC12373402
